Source: Rummagene, which extracts columns of genes from supplementary tables. Genes are given as human symbols even where the study used another organism, and not in the table's order.

Genes (8): KMT2C, CTNNB1, PTEN, SMARCA4, PTCH1, OTX2, MYC, TP53
Column: v1.xml-Table_2-Gene

Paper: PMC3110744
